Paper: PMC10235509
Gene lists read by software from the paper's tables and supplementary files (Rummagene). Names were converted to human gene symbols, whatever the organism studied; row order is not kept.

Column: Data_Sheet_1.docx-3-Common_name
Caption: pylori were cultured on nutrient agar or Luria–Bertani plates at 37°C for 1–2 days. **Supplementary Table S1**  Click here for additional data file
Genes (12): ALOX5, MAPK9, MCL1, NQO2, NR1H2, NR1H3, OPRM1, PIK3CA, PIK3CG, PTAFR, SLC5A2, SLC6A4
